Gene lists read by software from the paper's tables and supplementary files (Rummagene). Names were converted to human gene symbols, whatever the organism studied; row order is not kept.

Genes (51): ACADS, ACP1, ATG10, ATG12, ATG16L1, ATG3, ATG5, ATG7, B3GAT3, BCAT1, BCAT2, BCKDHA, BCKDK, CDK1, CDK2, CDK4, CDK6, CDK7, CHPF, CHSY1, CITED2, CTNNB1, CTNND1, DHFR, DSE, EGFR, HEXB, KLF4, MAN2C1, MAP1LC3B, MCM3, MCM4, MCM6, MLH1, MSH2, MSH3, MSH6, PCNA, PLOD3, PMS2, POU5F1, RB1, SHMT1, SHMT2, SMAD3, SNAI2, TGFBR1, TSC2, TUBA1A, TYMS, ULK1
Column: mmc1.docx-0-Gene
Caption: Multimedia component 1

Paper: PMC8971536
